Gene lists read by software from the paper's tables and supplementary files (Rummagene). Names were converted to human gene symbols, whatever the organism studied; row order is not kept.

Genes (19): ABL1, APAF1, BAX, BCL10, BCL2A1, BCL2L1, BCL2L11, BCLAF1, BOK, CARD11, CARD8, CIDEB, NOL3, TNFRSF10C, TNFRSF10D, TNFRSF1A, TNFRSF6B, TP53BP2, TRAF3
Column: 1756-9966-31-49.pdf-5-Gene_symbol; 1756-9966-31-49.nxml--Gene_symbol
Caption: after restoration of GKN1 expression in AGS cells compared to the control cells (Table **4**)  Changed expression of apoptosis-related genes in GKN1-transfected AGS cellsABL1APAF1BAXBCL10BCL2L1BCLAF1BOKCARD11CIDEBNOL3TNFRSF10CTNFRSF10DTNFRSF1ATNFRSF6BTP53BP2TRAF3BCL2A1BCL2L11CARD8

Paper: PMC3511871
